Paper: PMC11431060
Source: Rummagene, which extracts columns of genes from supplementary tables. Genes are given as human symbols even where the study used another organism, and not in the table's order.

Column: JCMM-28-e18580-s001.docx-1-Gene
Genes (20): AR, ARID1B, ATRX, CCL3L1, EPHB6, ERICH2, FMN1, GDF5, GPR142, IRS4, KDM5D, MX1, OR4M2, PEX5, PTCHD1, RIMBP3B, TDRD6, TMEM63B, TPTE, WDR27
